Paper: PMC8566729 (part 7 of 8)
Gene lists read by software from the paper's tables and supplementary files (Rummagene). Names were converted to human gene symbols, whatever the organism studied; row order is not kept.

Column: Table_7.xlsx-hsa-miR-155-5p-904_Validated_target_genes_of_hsa-miR-155-5p_in_miRTarbase
Caption: microRNAs that have the greatest number of validated ASD risk gene targets (Table 1, **Supplementary Materials 7**)  Click here for additional data file
Genes (896): DNAJB1, FYRD1, SOX6, DRAP1, TRAK1, IL13RA1, AIMP1, CD81, ZNF260, CTNNB1, CARHSP1, ETNK2, IKBKE, ZNF703, PNPLA4, PTN, ACTR2, UBE2J2, SIRT1, AIFM1, PRKAR2A, PUS7, QRICH1, VAMP3, MMS22L, ZNF28, TCF12, CNDP2, ERGIC1, TGM2, JUP, CHAF1A, ACOX1, MARF1, SSX2IP, PHC2, FADS1, KRT80, HSD17B7, ZNF98, RAB3IP, MTARC1, RPL39, NUP42, MACROH2A1, WDR82, CDC40, L2HGDH, RRAGA, RHEB, ZNF83, GMPPA, NOVA1, LRRC40, RBM22, CEP41, TRPS1, FBXW7, TMEM33, EGFR, SMAD2, ERI1, GNA13, PDE12, MRPL18, SPCS1, TBCA, ZKSCAN5, VCAM1, COG2, DDX10, FAM91A1, AKT1, PRKAR1A, TPBG, ENTPD1, SMARCA4, STXBP2, EEF1E1, CNOT12, CHRDL1, ZNF644, HNRNPA3, TRIM32, S100A11, CBR4, PSAT1, UBA2, MITF, LUC7L2, POLE4, MAVS, NCAPG, SUPT5H, PTAR1, DDB2, MPZL1, TOMM34, CARS1, ZIC3, PLXND1, FOXO3, AGTRAP, PAXX, MYC, RETSAT, GRPEL1, PNPT1, VBP1, DIAPH3, MSI2, PHF14, ESRRA, DCUN1D2, CYP2U1, RAB14, SLC25A40, IFIT5, MTARC2, SLC39A14, ADAM10, SNAP29, EIF3J, THBS1, TFPI, CUTA, RAI14, MTAP, FOXK1, DBN1, CSE1L, RAB2A, AURKB, JUNB, N4BP1, GLB1, TSLIG3B, CCDC137, F5, DCAF10, DENND1B, NASP, CIAPIN1, STIM1, FGF7, VEZF1, SANBR, TRMT1, KPNA5, PPL, OSBPL9, PALS1, METAP2, AGL, DCAF7, ALDH5A1, LNX2, DOCK1, ZKSCAN1, DPP7, FCAMR, HAX1, VPS4B, EOGT, KIF3A, SGPL1, FLI1, CNNM3, SELENOT, TADA2B, RAB5C, PEBP1, INTS4, SMAD5, ADD3, SCD, ASB6, POLE3, TIMM8A, COPS3, TPP2, EIF3CL, LDOC1, PRAF2, MXI1, CYFIP1, PDE3A, CRAT, RGL1, TBC1D14, ZNF561, FADD, TSPAN14, CHD8, ERMP1, CHD7, EHD1, RAB23, DDX3Y, ARL6IP5, DET1, RBM42, SEPTIN11, EIF3E, TCF4, PLEKHA2, UBL3, SLC35F2, WNT5A, ZNF652, UBE2J1, CCN1, RBPJ, FAM3C, WDFY1, MRPS27, HMGCS1, MAPK14, HAL, PHACTR2, ARL8B, RORA, POLR1G, FLNA, ELK4, PACSIN2, NAA16, SYPL1, PSME4, CCT2, PSME3, PALLD, MTHFD2, ASNS, CDC37, MYD88, TYSND1, POGLUT3, SNTB2, NFATC2IP, CDH6, UBE2D3, ZNF678, EXOC7, CS, FAM199X, PFDN4, HIF1A, ITGB4, TSHZ3, ZNF254, NFYC, GALC, MCM8, PCDH9, FMNL3, CCR9, KLF9, NMD3, LPL, TMEM167A, DR1, GNPNAT1, TTC8, TMBIM6, ZNF492, LRRC59, RAD23B, TJP1, SP1, GCFC2, PDCD10, PYGL, PKN2, FSTL1, LCLAT1, MIDN, TMTC3, IFNGR1, IL17RB, OTULIN, SLC35A1, YBX3, BCL7C, MAP3K14, PODXL, CBFB, GSK3B, UBQLN2, MYB, KLHL42, MBLAC2, QPCTL, EZH1, RTF2, KIF14, FGL2, MYLK, INA, TWSG1, TXNRD1, AGO4, KDM1A, ZNRD2, PCCB, NAMPT, S1PR1, LAT2, PPFIBP1, APC, IPO8, MYO6, RO60, TXNDC12, CD109, RNF2, DEGS1, NEUROG1, SOCS1, MEX3C, CHURC1, PDAP1, CASP3, OVCA2, PPP2R2A, SPI1, ATXN10, SPECC1, MAP3K10, CUX1, HSDL1, FNDC3B, CSNK1A1L, STAT3, GCLC, RAB6A, NFAT5, CDC73, POLR2C, PDCD4, GET1, SELE, CPEB4, JARID2, MAPK13, TNFAIP2, SDCBP, ARL5B, WWC1, RAD1, BCL6, EDEM3, DMD, MFF, CDC42BPB, IER3IP1, ZNF160, NCKAP1, COLGALT1, ATP13A1, EEF2, PDK1, SMARCD2, WNK1, CNOT6, E2F2, CSRP2, UBXN1, TRAM1, CHD9, INTS10, SARAF, GAPVD1, ANTXR1, SIN3A, RRM2, RPS20, TAB2, AXL, RBAK, XPC, TTF1, PTPRJ, NHERF2, CKAP5, CAB39L, OLR1, TMT1A, INTS6, VCPIP1, MATR3, CDK5, GEMIN5, HHIP, CYP51A1, AAK1, YEATS2, DSG2, OGFOD1, MTNAP1, SLC25A19, CAMTA1, TFAM, POGLUT2, LUC7L3, CFL2, NSD3, DDX17, HBP1, RIF1, FAM177A1, SH3PXD2A, PELI1, TNPO1, TRIM24, CNOT9, ASPH, EPB41L2, KRCC1, TCEA1, RP2, CMSS1, KCTD3, MECP2, NEU1, CDK5RAP3, WDR11, PRSS21, ABCC4, RAB30, CLINT1, KANSL1, UAP1, ZNF384, PHGDH, UQCRFS1, PLEKHA5, CDH2, SMAD4, ICAM1, NR3C1, PRKCI, DPY19L1, NES, SACM1L, NAA50, HDHD5, CALU, CEP55, NOTCH2, ARL10, POLR1B, CTNNA1, MARVELD1, CARS2, LUZP1, PHF6, MTFMT, ANKFY1, RAC1, PLS1, PAPOLA, CD68, GNAS, SCAMP1, XPR1, SERGEF, ZNF207, FDFT1, RAB11FIP2, SRSF2, GNB4, ARFIP2, RPTOR, FLT1, ALDH3A2, PDLIM5, SPRED1, UBTD2, CHRAC1, CARD11, GEN1, ABHD16A, VPS18, CTLA4, CNPPD1, CCL2, IL2, HIVEP2, STX5, HOMEZ, MRS2, OBSCN, DOCK4, ITGB5, DNAAF5, ZNF493, PSMG1, NCAPD2, FOXE1, THOC7, KIF22, EIF3G, FAM76A, MRPS34, MGST2, GAR1, AMIGO2, MPP2, HLA-DPA1, ZNF500, UFL1, ANXA2, EXOC2, AKR7A2, CDV3, EIF4G2, SMARCE1, LTN1, JCHAIN, PSIP1, CIAO2B, MEIS1, LRIF1, KRAS, GLIPR1, VANGL1, KBTBD2, GPM6B, ATL2, MAFB, FKBP3, MIA2, DOK2, TP53INP1, PALD1, RARS1, EIF4E2, STAG2, AKR1C3, SLC33A1, BTBD1, PEA15, TICAM2, TAF5L, EEF1A2, RAB6D, RICTOR, HERC4, MORC3, FITM2, CSNK1A1, RAB27B, UBE2G1, UBXN2B, ZNF431, UBQLN1, DEK, DYNC2H1, RREB1, CAT, CDH13, RNF123, OXNAD1, CHTOP, CREB3L2, USP8, SLC30A1, GMPS, CD36, HTRA1, VPS35L, TMEM123, TMX3, REV1, NOS3, MYO1E, RCN2, CCND2, ARGLU1, SERTAD2, FUBP3, AGTR1, OSBPL10, ZSWIM6, PAM16, ZFP36, EDN1, MARCKS, UBE2D2, CDK2, IRF2BP2, NARS1, ANKRD12, UBR4, SKI, SPIN1, SLC38A5, DNAJC2, RSF1, ANAPC16, ZBTB38, PPM1G, ERBIN, MUS81, APAF1, KMT5A, CNOT10, AGRN, CCND1, ECPAS, CCNT2, NUP62, ZNF468, EIF3F, IFT38, EXOC3, FUBP1, OXCT1, SWSAP1, JADE1, SEL1L, ARL5A, TYRP1, SLC27A2, JUN, CBL, CTNNBL1, CIAO1, PKIA, ZNF714, RHOA, SLC39A10, TRIO, IL6, UBE2H, KLHL5, ZNF148, RDH13, PTEN, MEF2A, PNPLA8, TPD52, MOSPD2, LY6K, CLTC, PCYOX1, PDPR, ITK, TBC1D8B, EIF4A1, TERF1, STK24, ZNF236, DDRGK1, ALDH9A1, SKIC3, BRPF3, INTS8, YARS1, CSNK1G2, FASTKD1, ZNF273, MMP16, SAP30L, RPAP1, ZNF248, GLG1, SLC11A2, PICALM, SEC24B, RAB34, TRIP13, ADAMTS4, XPO1, CAB39, YWHAZ, UQCRB, THRB, RIOK2, RTN3, P3H3, BPNT2, PTMS, NSUN5, ATP6V1H, CISD2, SMAD1, FGF2, TACSTD2, MEST, CLDN1, GLIPR2, PPP5C, B4GALT1, GCSAM, BCAT1, ARID2, SLC30A7, GATM, XPNPEP1, MYG1, BET1, ARMC2, ABI2, TMOD3, KCNN3, ZBTB18, MYBL1, VHL, GPT2, NAA25, TSPAN3, LPGAT1, ZNF611, LSM3, GABARAPL1, GPAM, FOS, PBRM1, PIK3R1, SYNE2, ARL15, IGF2R, PATJ, DNAJC19, RAPGEF2, DIPK2A, RCOR1, FMNL2, PAXBP1, DNMT1, MSH6, SECISBP2, KCTD5, CUL4B, COL4A2, MMUT, SNX6, SLC1A5, ADH5, HSD17B12, EIF2B2, TM6SF1, DHCR24, EIF3C, ECI1, KLHL28, ETS1, C3orf18, DAG1, TFCP2, INTS7, PACSIN3, RING1, ATG3, ARPC3, NOLC1, BUD31, SUZ12, PLK1, MAT2B, CORO1B, WEE1, PCNT, RAPH1, LNPK, IKBIP, TDRD6, SSU72, FEZ2, NKX3-1, FAR1, SHANK2, PAK2, TWF1, PRRC1, SLC7A1, LIN7C, CDKN2A, SH3BP4, SLC12A4, UBA3, ALDH1A2, LCORL, FAM120A, DMTF1, CSF1R, STRBP, RAD51, MECR, SOCS3, CHAF1B, SOCS6, PGRMC2, HSPA4L, MASTL, CREBRF, CDK4, PLAUR, CLIC4, TOMM20, CDKN1B, RAB3B, ATP6V1C1, HK2, SRPK2, SRSF1, CCDC82, LEMD3, STAT1, MSH2, RAP1B, MTREX, UPF2, FAM135A, TIMM13, CPT1A, MRPL16, NEMP1, AURKA, LARS1, INPP5F, TLE4, RPRD1A, AKAP10, TLCD5, KDM3A, BACH1, GOLPH3, KRT6B, EXOSC2, CPD, NR1H3, CEP83, GNL3L, BAG5, SAMHD1, NUP155, ATPAF1, NT5E, MAN1A2, GOLT1B, MYO10, SLC7A11, PCCA, TNFRSF10A, MYO1D, OSTM1, NOB1, NSA2, WBP1L, EPRS1, TAPT1, ZNF300, ARFIP1, FLNB, DHX40, ACOT7, STRN, GHITM, UGT8, SMAD3, CEBPB, MKLN1, CLTA, MBNL3, VPS36, FIP1L1, MCAM, RAB6C, BRI3BP, IFT25, PSEN1, NUCKS1, MLH1, VAV2, CXCL8, TPRKB, CYP1A1, NFKB1, EIF2B5, UGDH, SSH2, MOV10, CTSA, PIK3CA, GANAB, KANK2, STRN3, ANPEP, AP1G1, INPP5A, RUNX2, EIF3A, LONP2

Column: Table_7.xlsx-hsa-miR-155-5p-77_Autism_risk_genes_in_brain
Caption: microRNAs that have the greatest number of validated ASD risk gene targets (Table 1, **Supplementary Materials 7**)  Click here for additional data file
Genes (77): SKI, CUX1, HIVEP2, ALDH5A1, RHEB, SHANK2, EEF1A2, INTS6, SMAD4, PCCA, CEP41, CHD8, PAK2, XPC, SMARCA4, NUP155, AGO4, CDC42BPB, EIF3G, UPF2, IFNGR1, PCDH9, UBE2H, CDH13, IL6, GATM, TOMM20, EXOC3, CAMTA1, FLT1, TSHZ3, DIAPH3, SIN3A, RAC1, DMD, QRICH1, DOCK4, MECP2, THBS1, YEATS2, APC, CARD11, JARID2, PATJ, CTNNB1, GSK3B, ARID2, XPO1, PLAUR, KANSL1, VEZF1, LNPK, SLC33A1, PCCB, ERBIN, RAB2A, MYO1E, RORA, MYLK, DNAJC19, CYFIP1, DOCK1, PIK3CA, NCKAP1, TRIM32, ZSWIM6, CHD7, CPEB4, GNAS, TRIO, STAT1, CDKN1B, SOX6, PPP5C, PTEN, TCF4, LPL

Column: Table_7.xlsx-hsa-miR-21-3p-83_Validated_target_genes_of_hsa-miR-21-3p_in_miRTarbase
Caption: microRNAs that have the greatest number of validated ASD risk gene targets (Table 1, **Supplementary Materials 7**)  Click here for additional data file
Genes (82): ZNF132, HPGD, LCLAT1, SLC35D4, PDCD4, IRS4, ZNF267, ZBTB46, CLASP1, PRIM1, RCBTB1, MAT2B, CERS6, GAS1, CLIP4, BMAL1, TRIM14, RNF149, SREK1IP1, FAM241A, RAB32, ST13, LARP4B, MED25, SH3GLB1, TWSG1, CDC42, KIF6, HIVEP3, CCND1, KMT5B, ZNF618, RGS2, MRE11, ZNF546, ZNF350, AGBL3, SALL1, SOX11, FASLG, SMAD1, TRIM44, RIMOC1, MCMDC2, ZNF793, NUP98, SOX4, STAT3, FBXL18, GDPGP1, GPAM, ARRDC2, DNAJC10, SGK1, TMED7-TICAM2, CPM, CELF1, PTEN, NCAM2, LEMD2, GPR137C, MAT2A, L1CAM, AMMECR1L, UBA1, SNX13, GGCX, SF1, FUT2, SON, BLTP3A, CALM1, NOC3L, RBPMS, ZNF608, CYCS, SNX24, AGAP1, NAA30, STARD13, ELMO1, ITK

Column: Table_7.xlsx-hsa-miR-21-3p-6_Autism_risk_genes_in_brain
Caption: microRNAs that have the greatest number of validated ASD risk gene targets (Table 1, **Supplementary Materials 7**)  Click here for additional data file
Genes (6): KMT5B, AGAP1, PTEN, SON, CLASP1, HIVEP3

Column: Table_7.xlsx-hsa-miR-106b-5p-72_Autism_risk_genes_in_brain
Caption: microRNAs that have the greatest number of validated ASD risk gene targets (Table 1, **Supplementary Materials 7**)  Click here for additional data file
Genes (72): KCND3, MCC, RLIM, KATNAL1, TRIM32, EMSY, PRKCB, GNAS, KANSL1, TRRAP, MYH9, SETD2, RNPS1, KIF5C, RORA, SIK1, TCF4, KIAA0232, GLO1, LDLR, TSC1, KDM6B, HUWE1, TBL1XR1, ELAVL2, SRCAP, MAPK1, MTF1, SKI, HNRNPR, CAMTA1, MTR, PTEN, OCRL, KCNB1, SPEN, WNK3, TRIP12, SMAD4, POLR3A, SON, MECP2, PAFAH1B1, TET3, AGO1, UBR5, SLC6A4, AGO3, DNM1L, DCUN1D1, KAT2B, CSDE1, KMT5B, TNRC6B, NFIB, NSD2, APP, DDX23, REEP3, WAC, GIGYF1, TMEM134, NIPA1, DPYSL2, RAPGEF4, TCF7L2, APC, CADM2, ZFYVE26, ESR2, DCTN5, LIN7B

Column: Table_7.xlsx-hsa-miR-451a-7_Autism_risk_genes_in_brain
Caption: microRNAs that have the greatest number of validated ASD risk gene targets (Table 1, **Supplementary Materials 7**)  Click here for additional data file
Genes (7): CUX2, BCL2, TSC1, MAPK1, IL6, UBE2H, OXTR

Column: Table_7.xlsx-hsa-miR-1277-3p-18_Validated_target_genes_of_hsa-miR-1277-3p_in_miRTarbase
Caption: microRNAs that have the greatest number of validated ASD risk gene targets (Table 1, **Supplementary Materials 7**)  Click here for additional data file
Genes (17): RBMS2, ARHGEF33, CAPZA1, IFNLR1, DUSP7, METTL1, SPRED1, PPP4R2, RORA, CALHM5, KLHL23, IL6R, ZCCHC3, SPATA2, STAM, AHCYL2, NOTCH1

Column: Table_7.xlsx-hsa-miR-4742-3p-122_Validated_target_genes_of_hsa-miR-4742-3p_in_miRTarbase
Caption: microRNAs that have the greatest number of validated ASD risk gene targets (Table 1, **Supplementary Materials 7**)  Click here for additional data file
Genes (119): TSPAN2, COQ7, NCK2, KANSL1, SLC60A2, LSAMP, ABHD15, INF2, ZNF35, SLC30A6, KLHL15, LETM1, ARPP19, KCNMB3, DCTN4, G3BP1, MYCBP2, PRKCB, HSPA13, APOL6, PCNP, IGF2R, ETV3, CCDC39, ALG14, SRRM4, PAFAH1B1, MTO1, GRAMD1B, PLEKHG4B, RAB3B, SNAPC1, ACSM2A, CLN8, RPL28, RLN1, TARDBP, CALML4, LBR, REL, CENPN, EIF2B2, RABGEF1, EPC1, PRR11, TLR4, SMC2, EPGN, FGD4, RNF11, HRNR, SELE, HLTF, PRR13, CALM3, KLHL3, TECPR2, FXYD2, A1CF, DUSP2, VKORC1L1, STAG1, UHMK1, TLCD2, SMAD5, HPGD, HSBP1, ZBTB7A, LYRM7, LRRC2, RNF222, SLC1A5, QSER1, SPTY2D1, TENT5A, TMLHE, TMEM181, MKNK2, LILRA2, TASOR, TTC8, CRIPT, MSX2, TBL1XR1, MPV17L, AKT1, HJV, ZFAND5, SMIM14, CTPS2, TMEM158, MSH3, C11orf58, MEOX2, DEK, UNC80, ZWINT, STRBP, CITED2, AKAP11, NIPAL2, MRGBP, SLC2A11, RBBP7, FSTL1, BASP1, TNPO1, CLDND1, NGDN, TIPRL, GTF2B, ZNF502, FSTL4, NEGR1, SGIP1, ZNF449, CERS4, MAP3K9, KHNYN

Column: Table_7.xlsx-hsa-miR-4742-3p-11_Autism_risk_genes_in_brain
Caption: microRNAs that have the greatest number of validated ASD risk gene targets (Table 1, **Supplementary Materials 7**)  Click here for additional data file
Genes (11): UNC80, SRRM4, NEGR1, MSX2, TMLHE, CLN8, STAG1, KANSL1, TBL1XR1, PAFAH1B1, PRKCB

Column: Table_7.xlsx-hsa-miR-21-5p-611_Validated_target_genes_of_hsa-miR-21-5p_in_miRTarbase
Caption: microRNAs that have the greatest number of validated ASD risk gene targets (Table 1, **Supplementary Materials 7**)  Click here for additional data file
Genes (602): SYNE2, ATP11B, NKTR, APOLD1, DUSP10, TMEM170A, LNPK, RTN4, COL4A1, DYNC1LI2, ACAT1, DMD, SLC17A5, FBXO3, SLC16A10, PPM1L, CNTRL, DOCK10, NAA30, ZNF367, ANKRD28, FOXO1, ERBB2, SOCS6, AKAP9, ABCD3, SGCB, DLG1, TRPM7, CD47, TAF5, PTAR1, TOPORS, TNS3, PLOD3, YOD1, PURA, EPHA4, TLR4, FNBP1, SIRT2, REST, SLMAP, MMP2, BTBD7, KLHL15, JPH1, TRIM59, CXCL10, SASH1, TRIM38, STAG2, WNK3, CEMIP2, EIF5, ITGB8, TGFB2, TIMCC, SP1, USP47, MYCBP2, PARP9, SESTD1, LDAH, MSH6, UTRN, EIF4A2, APPL1, RALGPS2, ARID4A, CDK19, ANKRD46, PHIP, SERAC1, TSHZ3, FAM3C, MYEF2, RP2, PIK3R1, KBTBD7, ECI2, TET1, STAT3, IVNS1ABP, SOCS5, ASRGL1, TCF21, DOCK4, EPM2AIP1, PALS1, FKBP5, LYRM7, AFTPH, VEGFA, PLAT, KIFAP3, PROSER1, NTF3, DICER1, SEC63, GPD2, ARHGAP21, SETD1B, ACTR2, BOC, ITSN2, TSNAX, MEF2A, WSB1, EIF1AX, RMND5A, TNRC6B, SGTB, HPS5, DCAF8, KLHL42, ARHGEF12, KANSL3, CLOCK, SERPINB5, PTPN14, ZNF292, RHOB, ZNF207, BCL2, GTF2A1, DCP1A, MYO9A, TOR1AIP2, DMTF1, MGAT4A, DNAAF9, PGRMC2, ZRANB1, TPRG1L, LRRFIP1, SMAD7, HIPK3, PAN3, HERPUD2, B3GNT5, PKNOX1, RAI14, PDHA2, HECTD1, RUFY3, FBXL2, AUTS2, LCORL, NSD2, PHF20, MRAP2, SLAIN2, NCOA3, HOXA9, CEBPB, PURG, NFKB1, ZYG11B, UBE2N, PDCD4, CERS6, CYP4V2, KNL1, CSNK1A1, COL5A2, THOC2, NFAT5, SPIN1, NFIA, SKP2, ETNK1, GPD1L, BCL6, MOXD1, PIAS3, TNFRSF11B, MALT1, PITHD1, ZFYVE16, DUSP8, PRICKLE2, OLR1, OSBPL3, HIF1A, DTX3L, BMPR2, FERMT2, PHTF1, PM20D2, LAMP2, TTC33, KLK2, BRCA1, NUFIP2, ADNP, PFKFB2, PTGR3, FOXP3, FMOD, PTGFR, BTG2, SFXN1, ALMS1, TOP2A, ZNF460, RNF185, SMNDC1, SACM1L, PER2, REV3L, CALD1, GRPEL2, NUBPL, PPARA, FANCI, PTBP3, HPGD, BNIP2, USP7, LPGAT1, FBXL13, CCDC34, IGF1R, TPM1, DDAH1, MEIS1, ATRX, IL12A, HS3ST3B1, FAXDC2, ST6GAL1, COBLL1, MOAP1, LMBR1, HIC2, MMP9, TLR3, TUBGCP5, CCNG1, MTMR9, RAB6A, TRAPPC2, CRYBG1, PALLD, HAPLN1, RSPRY1, FILIP1L, RNF103, MEGF9, GLG1, TMEM147, SEMA5A, STXBP5, MSLN, MTPN, ZNF326, SNRNP48, VPS54, MTAP, ZNF667, ARMCX3, RASGRP1, KLF5, DDHD2, OTUD1, E2F1, FOXN2, SESN1, FOXN3, GID4, ICOSLG, LIN7C, NETO2, SOX5, RFFL, SOD3, GNE, PKD2, RASGRP3, AP3M1, CCR1, E2F3, VASH2, LIFR, SECISBP2L, MAP3K1, GK5, YME1L1, WWC2, SLC26A2, HMGB1, DSE, ATF2, OXTR, SCRN1, VPS13A, CCDC14, RAB11FIP2, PLEKHA8, BDH2, BAZ1B, CCR7, BTBD3, TGFBR2, WDR7, PDGFD, PLEKHA1, ATXN10, PIGX, SLC31A1, RB1, CCDC9B, DCAF11, NBEA, TESK2, EGFR, PBRM1, MON2, JAG1, ZBTB20, SLK, RPS7, TNPO1, ORC4, FAM217B, PLD1, MAP3K2, RDH11, APC, OSBPL1A, SNX30, PRR14L, APAF1, PARP1, CDC25A, BCL10, PPFIA4, SCAF11, ZNF217, DERL1, TIAM1, CORO2A, NR2C2, EGLN1, TGIF1, EDRF1, SMARCA4, PCBP1, FDXACB1, SGK3, UBR5, RECK, NFIB, GNB4, CLU, VHL, NEK1, ZCCHC3, SPG11, NIN, SPATS2L, SOCS4, UBR3, SPRY4, ESYT2, CKAP5, JMY, SUZ12, HNRNPH1, MORC3, ADGRG2, PAG1, ATMIN, SOCS1, AGO4, HMGB3, TCEANC2, ATAD2B, KLHL27, EIF4EBP2, SERPINI1, EXOC8, RASEF, RABGAP1, CCL20, ABCB1, SPRY2, MIB1, FZD6, JADE1, TM9SF3, MEF2C, FIGN, TIMP3, PATE2, SET, ISCU, GPAM, AGO2, ZBTB47, MKNK2, DDX55, SMN1, BMI1, MYC, REV1, TAP1, WNT5A, PTX3, KBTBD6, GP5, GOLGA4, PER3, PLPP1, CENPQ, HYCC2, RAPH1, FMR1, NCSTN, B3GALNT1, RHOQ, ACBD5, TP53BP2, GXYLT2, DDR2, MUC1, RNF6, FRS2, KLF9, TGFBI, GTF2I, ATP2B4, SPTLC3, NCAPG, LONRF2, BASP1, NT5C2, ZBTB38, TNFAIP3, LIMCH1, KAT6A, FGF12, BCAT1, PTPN3, OSR1, CYBRD1, RNF111, NAA50, PIGN, PRRC1, MAP2K3, SNRK, IL1B, MBNL1, BCL7A, LARS1, SPPL3, FGFRL1, SAMD5, NSD3, EDIL3, EIF2S1, PSMD9, AP1AR, JADE3, COX20, PTEN, USP34, EXOC5, PELI1, NSUN2, DOCK7, PLEKHA2, MDM4, TGFBR3, RASA1, FUBP1, AKT2, ENAH, FAM20B, CADM1, PYM1, DAAM1, FBXO11, FOXO3, SOWAHC, CCL1, CAPRIN1, TMEM245, PTK2, TMX4, LRP6, RESF1, AGGF1, NIPBL, ELOVL7, RSF1, PURB, SLC9A6, ICAM1, DAXX, PIK3C2A, ATF7IP, SLC5A3, PCGF2, SMC1A, PRKCE, TBL1XR1, SOX2, WFS1, KRIT1, TICAM2, CDK2AP1, CPEB3, IREB2, VPS26A, ERP44, ELAVL4, WNK1, SRPK2, ZMYM2, IRAK1, DDX3X, TNFRSF10B, RHO, EPM2A, MRPS10, PHACTR2, STUB1, CLCN5, SATB1, FBXL17, GAPVD1, TRAF7, ANP32A, UQCRB, KLHL24, PPIF, FAS, TGFB1, DCAF10, HNRNPK, MED9, PREPL, BTN3A3, E2F2, RAPGEF6, GDF5, TAF1, ZNF532, GLCCI1, MYD88, NAV3, TLCD4, CASP8, PTPDC1, DOCK5, CLIP4, CDK6, CEP152, PHF20L1, CBX4, MTMR12, MSH2, MT-CO2, RRAGC, TRIM33, TRIM2, MARCKS, UGGT1, STRBP, ZBTB8A, POLR3B, ELOVL4, SAR1A, GNAQ, TENT5A, TP63, ZNF587, DDX46, RAB6C, RPS6KA3, SETD2, SRSF11, RPRD2, DNM1L, SREK1, FASLG, PBX1, RNF11, PRKAB2, ITPRID2, ZNF35, LRRC57, MGA, RAB22A, PRPF39, DNAJC16, CEP97, VPS36, WWP1

Column: Table_7.xlsx-hsa-miR-21-5p-70_Autism_risk_genes_in_brain
Caption: microRNAs that have the greatest number of validated ASD risk gene targets (Table 1, **Supplementary Materials 7**)  Click here for additional data file
Genes (70): NBEA, ZBTB20, GTF2I, DMD, TRIM33, AGO4, STXBP5, CADM1, DOCK10, AGO2, EXOC5, FBXO11, SASH1, TAF1, PRPF39, MEF2C, TNRC6B, TUBGCP5, SATB1, UBR5, NFIB, FMR1, EIF4EBP2, USP7, HNRNPK, APC, LNPK, SET, NSD2, RPS6KA3, SLC9A6, DOCK4, PER2, UTRN, SOX5, PHIP, CDK19, CAPRIN1, NIPBL, KAT6A, DNM1L, ZNF292, BCL2, GPD2, PRICKLE2, SRSF11, DDX3X, DDHD2, ADNP, SEMA5A, TBL1XR1, PTEN, SETD2, MIB1, SMC1A, SMARCA4, TRAF7, OXTR, SETD1B, DLG1, WNK3, PBX1, WWP1, AUTS2, AKAP9, NFIA, ATRX, CCNG1, ZMYM2, TSHZ3

Column: Table_7.xlsx-hsa-miR-23a-3p-22_Autism_risk_genes_in_brain
Caption: microRNAs that have the greatest number of validated ASD risk gene targets (Table 1, **Supplementary Materials 7**)  Click here for additional data file
Genes (22): PTEN, TRRAP, SSRP1, TSC1, CNOT1, NLGN4X, EN2, CSDE1, ERBIN, PTPN11, SLC27A4, NACC1, DOCK4, TERF2, MEF2C, KDM3B, HCFC1, ACTN4, TOP1, JMJD1C, MYH10, RNF38

Column: Table_7.xlsx-hsa-miR-7-5p-46_Autism_risk_genes_in_brain
Caption: microRNAs that have the greatest number of validated ASD risk gene targets (Table 1, **Supplementary Materials 7**)  Click here for additional data file
Genes (46): EXOC3, PNPLA7, PIK3CG, DHCR7, EIF4EBP2, BCKDK, SLC7A5, SLIT3, GAN, NSD1, PPP2R1B, TNRC6B, PACS1, PAK1, PAX6, JARID2, SLC39A11, RAB11FIP5, ILF2, NACC1, BCL2, KCNJ10, HNRNPU, CNTNAP2, RALA, HDLBP, CHAMP1, SLC25A39, TSN, ZC3H4, ALDH1A3, TET2, CBS, TMEM134, UBE3C, RBMS3, YY1, GLO1, RNF38, TAF1, NR1H2, MYLK, EIF4E, SETD1B, GALNT2, PTK7

Column: Table_7.xlsx-hsa-miR-204-3p-130_Validated_target_genes_of_hsa-miR-204-3p_in_miRTarbase
Caption: microRNAs that have the greatest number of validated ASD risk gene targets (Table 1, **Supplementary Materials 7**)  Click here for additional data file
Genes (130): FHL2, MYO1C, APOLD1, ZNF689, SDHAF1, GPR75-ASB3, CHST4, CTSA, CCND1, SMU1, MTHFD2, ZNF746, PARVB, MIMS1, TBL1XR1, SIRAL2, KCTD15, MOB3A, MATCAP1, CDCA3, GRWD1, CHD3, PPM1K, KHDRBS1, TSTD2, CALHM5, POLL, GTPBP2, RGS5, EBNA1BP2, A4GALT, PHF5A, CYP1B1, TMEM120B, YY1, UNG, LUZP1, CLPX, NEGR1, ZNF730, RPS6KA4, TRIM17, FGD4, PSMB2, XKR7, E2F2, GIPC1, ZNF354B, TGFBR1, TIAL1, KIF3B, HIP1, AP3M2, EPG5, MACF1, YKT6, ILF3, SHROOM3, AMOTL2, SEPTIN6, KRAS, ZNF85, DCBLD2, ZNF460, TMBIM4, PHKG2, AJAP1, MOCS3, NUP50, CERT1, ACAP2, PLXNA2, CASTOR2, NCAPG2, BTG2, STAC, LILRA2, CNGA2, ATCAY, RAB21, TAF1D, RBM20, ULBP3, VPS26C, TRPC4AP, EXT1, LIX1L, AGO2, IFNLR1, H2AC8, LRRC8B, GARIN1A, COL9A2, ZBTB12, NFASC, PDE6D, CBX5, PCGF3, ATP6AP1, CHAC1, ZNF878, SRGAP2, ASB3, F9, LGALS3BP, CNNM4, PIK3C2B, ZBTB38, NXT2, TRIM4, KCNK1, HOXB6, NUP98, MAZ, PEX26, RGS6, MYOM2, HOOK3, METTL1, DERL2, ATF2, GPRASP3, RNF152, SLC25A6, POPDC1, DHX40, PDHA1, VDAC2, CRCP, GLUL

Column: Table_7.xlsx-hsa-miR-204-3p-6_Autism_risk_genes_in_brain
Caption: microRNAs that have the greatest number of validated ASD risk gene targets (Table 1, **Supplementary Materials 7**)  Click here for additional data file
Genes (6): TBL1XR1, AGO2, CHD3, NEGR1, YY1, EXT1

Column: Table_7.xlsx-hsa-miR-338-5p-105_Validated_target_genes_of_hsa-miR-338-5p_in_miRTarbase
Caption: microRNAs that have the greatest number of validated ASD risk gene targets (Table 1, **Supplementary Materials 7**)  Click here for additional data file
Genes (105): CNKSR3, UBE2G1, CCN2, ERO1A, NUCLEOLIN, ITPRIPL2, RTN4, TFAP2A, TRA2B, TOB1, SOX9, MED13, RCAN2, UBE2H, CDC5L, RAB1A, USP46, CALHM5, QSER1, SUPT16H, PTBP2, OBI1, NECAB1, TVP23C, PPIF, HOXA10, FIGN, ARMCX6, PPP1R10, RPS4X, NHS, BMI1, CREBRF, SMG1, SLC35A5, LRP1, XIRP2, ARL14EPL, ARF1, GTF2A1, ARAP2, USP51, MATR3, CRCP, HSPA8, ACBD7, YY1, LPAR1, ETS2, DUSP18, FEM1C, GOLGA7, RPL37, TLCD4, ADM, XKR4, STC2, ZNF585A, CEMIP2, GOLT1B, VLDLR, SMARCAD1, INO80D, CMTM6, CLDN1, CAPRIN2, ZFP37, EFEMP1, CTTN, KLF3, NRP1, GATAD2B, TM4SF1, AMOTL1, ZNF367, TTC33, PHLPP2, BTG3, DDX5, RSBN1, SPRY1, ERGIC2, NUDT3, RNF44, TNIP3, PFDN2, MYZAP, CAV1, ZMAT2, YWHAG, FAM168B, MSI2, SRSF1, CREBBP, IKBKG, NUFIP2, GDE1, ABI2, COMMD3-BMI1, TBC1D15, PSMD7, PDIK1L, TNPO1, CSMD1, CD274

Column: Table_7.xlsx-hsa-miR-338-5p-10_Autism_risk_genes_in_brain
Caption: microRNAs that have the greatest number of validated ASD risk gene targets (Table 1, **Supplementary Materials 7**)  Click here for additional data file
Genes (10): SUPT16H, MED13, CSMD1, YY1, UBE2H, PTBP2, VLDLR, CREBBP, YWHAG, LRP1

Column: Table_7.xlsx-hsa-miR-484-891_Validated_target_genes_of_hsa-miR-484_in_miRTarbase
Caption: microRNAs that have the greatest number of validated ASD risk gene targets (Table 1, **Supplementary Materials 7**)  Click here for additional data file
Genes (890): NPEPPS, GPAM, ALAS1, SRSF10, GART, HLA-C, POLG, DDX41, UQCRQ, FEM1A, MYSM1, TCHP, GEMIN4, H3C10, SLC10A7, CLDN7, RPS15, AARS2, PFKL, SNRPD3, NUS1, ZEB1, RGP1, UBA52, SIPA1L2, DNPEP, NUCKS1, LRCH4, LRRC20, EED, SETD1B, TROAP, EXOG, ISM2, RRS1, ELOB, KLF2, APEX1, FYRD1, YY1, VARS1, UBE2S, TRAT1, RIMOC1, ZMAT5, NUFIP2, RABL6, NCS1, BRCA1, UBAP2L, RPS23, RNF5, SEMA4D, SS18L1, ZNF354A, ELAC2, RPS18, GTSE1, GPR155, ERVMER34-1, SEPHS1, MTR, CCDC97, POLR2A, PSMD8, KMT2A, PPP1R26, CNFN, H2AX, ARHGDIA, ELOVL1, KCNJ14, REXO4, TARBP2, PDLIM2, G3BP2, TNFAIP1, GTF2B, PSME3, TET2, ATP1A2, G3BP1, FASN, DYRK2, TMEM184B, HK2, XRCC6, TRAF7, RNF11, IFNAR2, ORAI2, GPR26, AMER1, ARAP1, USP30, TMEM243, GEM, UPF3A, TRIM44, FIS1, MACROH2A1, CNGA4, ITGA9, TMEM131, FGFBP3, PHLPP1, PRPF31, SET, TNK2, UBE2Z, GRB2, RTRAF, RPN2, HNRNPA0, RPS24, PLAGL2, AMPD2, BRD2, SEC16A, CDCA7L, SLC6A8, NOC2L, NOM1, HECTD3, VKORC1, BSN, DCAF1, KPNB1, TMEM161A, PSMC3IP, SCD, MCUR1, TMEM9B, EHMT1, BUD23, YWHAE, DGKA, GNL1, ENKD1, DVL2, ZNF322, RUNX2, ARID1A, TRIM65, DHX30, CLEC16A, SLC1A4, DMTN, NUDT3, SKAP2, NDUFV1, MLLT1, TIPIN, GRPEL1, HIPK1, FIZ1, SETD6, CAMLG, PRDX4, HEATR5A, ACADS, PIN1, GINS3, NHLRC2, COPS3, EIF5B, MAT2A, EIF4G2, AP3D1, ACTA2, TKT, ENO1, CDC42, PDE12, ZSCAN25, KLHL26, MSI2, AP2M1, NMD3, ZNF551, KIF1C, CDX2, SPAG9, CKAP5, MBOAT7, CAMK2D, EEF2, HSP90AB1, MPP2, HIVEP2, BAZ2A, AP1G1, LMOD3, PLPBP, CGAS, POM121, UBTF, USP40, SNX11, OPA3, RNF10, EFHC1, NDUFA13, NME4, NYNRIN, HDHD5, APP, HOXA5, HSD17B4, SYNGR2, VAPB, TYMS, PREPL, COQ8A, PER1, NOL7, ZNF48, AP1B1, PTRH2, TBC1D22A, ZNF621, ZNF664, MSL3, MB21D2, TUT1, ST3GAL2, CTSD, ZBED4, KMT2C, CDS2, ABCD4, SQSTM1, UBA2, HSPA1B, CHMP7, HNRNPM, ARFGEF2, DHX38, WDR5, PHB1, PPM1A, AGL, TNRC6B, HSP90AA1, WEE1, TIMM23, ILF3, DHCR24, USP5, PKD1, GLCE, DNAAF3, SALL2, ITGA5, HNRNPK, LAMB2, ANXA11, SCIMP, HCLS1, MEGF8, RPL28, INO80B, ZNF121, SUGP2, WDR4, HSPE1-MOB4, COL18A1, SMC4, FLII, HIC2, NCAPH, CBX5, RPLP0, APLP1, RAD51B, AMOTL1, RNF167, DST, MAST3, CBR1, NONO, TRIP6, ZSWIM8, SLC4A2, SREBF1, NHSL1, SLC38A1, ADAR, UGGT2, RRP1B, KDM5C, TMED9, UBQLN1, SUCO, PHACTR4, TULP4, GBP6, APRT, NSFL1C, AIFM1, NCOR1, ZNF8, GNB2, SORD, NOLC1, MFN2, HSPBP1, PHF23, RNF216, PRMT7, ACP4, FARSA, NUBPL, PTGR2, WASF2, SF3B3, NRIP2, TIMM50, ADRA1A, CABP4, STT3A, COX5A, RAB36, CYB5R3, LIN28B, TWF2, CECR2, LBR, DHX15, FBXW2, RNF115, C19orf12, STK40, SEPHS2, ATP11A, ECHDC2, H4C15, MRPS24, SLC11A2, CABLES1, MDM2, ILRUN, XRCC5, NIBAN2, HCFC1, ANAPC1, FKBP4, EZH2, TMBIM6, BCL2L1, ELP2, C1QBP, FURIN, ELOA, SAP18, ZNF347, FKBP14, CFL1, FYCO1, PNPT1, RNMT, PBOV1, PLD6, TIPE1, JMJD6, BRAT1, MZT2B, TMF1, IL2, GTF2H3, IRS4, CAPZB, IVD, PRKCD, PCYT1A, ZNF226, RFX5, EXOC5, FHIP2B, RPL36, POLDIP3, ADAM10, GET3, TNFRSF12A, GNS, SUPT5H, RACGAP1, BTG1, EMC8, HNRNPA3, SERPINH1, DNASE1L1, ABCF1, AUNIP, UTRN, CHSY3, MDN1, PEG10, P4HB, KNTC1, WAC, MTG1, RNF14, IFT38, TBC1D2B, BRI3, CPSF7, DLG5, PMM2, MRM3, MTHFD1L, TUBB, EIF3A, AKT1S1, ZFX, ANKRD36, RING1, MYO10, DHX40, GREB1L, WDR91, TUBGCP4, ARL6IP4, UBQLN4, POLR3K, PUF60, NDUFV3, ZFR, FAU, PLD3, PSMG1, EIF6, FLNB, MEIS1, PAGR1, INTS5, TIMM10, PRADC1, LSM12, CERS5, MT-ND6, MED15, FAR1, BAG6, CREBRF, BLOC1S6, PGD, LETM1, IPO5, DCTN4, TPST2, RNF19B, MYH9, DDI2, ATP6V1F, HDLBP, DIP2A, GCLM, SLC43A1, PMEPA1, EIF4B, CLUH, ZC3H7B, HMGN1, SNRPD2, HNRNPA1, EXOSC10, RPS27L, RPS29, MRPL3, CDC25A, ADCK2, RRAGD, ENOPH1, EEF1AKMT2, MIDEAS, RXRB, ATXN7L3B, PLXNA1, MAF1, SRCAP, CLPP, GTF2I, DDX6, SLC16A1, CCDC136, EXOC6B, H4C4, TMEM98, TXLNA, GRIA4, CLN8, BLTP1, NADK2, HADHA, RPL27A, RNF111, MTCH2, MINDY4, TOMM40L, TLN1, MTIF2, DGCR6L, NDST1, ST6GALNAC1, C8orf44-SGK3, MSTO1, LIN7C, STRN, MAP7D1, MCM3AP, MDH2, HMGXB3, ABL1, CBX6, SURF2, SETD7, ELK4, DCLRE1B, PSMC2, TIMELESS, PRRC2A, STMN1, PPP2R5A, NOA1, MAP3K10, DIMT1, PRRC2B, HYOU1, MRPL46, GPBP1, POFUT4, MGAT5, COX8A, THAP6, ABHD12, RBM42, AKAP13, AXIN1, LRRC58, GATAD2B, DCAF7, ZNF799, TMEM170B, SUPT16H, PHKB, CHAF1B, PA2G4, YJU2, SCAP, ZBTB45, NEK1, NIBAN1, ANKRD54, SRPRA, TUBA1B, PURA, ATXN7L3, POLR3H, TOPBP1, BCAT2, PHKA1, DZANK1, MRPS18B, SMAD2, CUTA, GTPBP1, RAB40C, ORC6, PCNT, BEND3, RIOK2, GFOD1, SKI, IGF2BP1, MAP2K7, SLC19A1, RPL21, NOTCH3, PRPF8, EEF1A1, ATN1, JADE3, GRIPAP1, URGCP, CAP1, BIRC5, CLTC, MSH6, NABP2, UCP2, PHTF1, SLC2A1, RC3H2, NUP54, KIF21B, SPRING1, WDR26, CMPK1, ARMC6, HNRNPC, RTN3, SLC7A5, IRS2, GLTP, HOXA11, DDX54, ANAPC7, FUZ, FBXL18, COL23A1, UBR5, CNIH4, TM9SF3, TTC36, TNRC6A, MFSD12, CCS, RBMS2, ZC3H18, UBL7, CDC37L1, FLOT1, GTF3C1, ILF2, DSTN, DCTN5, CEMIP2, TBC1D15, LDLR, GTF2H4, ADRM1, C2orf68, PYGB, RCC2, FGB, MYG1, HOMER1, PRR14L, RASGRP3, BAG5, UBAC2, AGO4, IGF1R, RAB11FIP3, CUL5, C1orf21, CNOT12, BAMBI, SPIRE1, NASP, ACOT9, GOT2, SF3B2, CCNF, PRPS1, DCTN3, ZNF202, LAMP1, ASXL1, RAC3, GNL2, N4BP2L2, TEP1, SYNE2, GAPDH, GIT1, CEP250, BBX, TOR2A, DGCR2, BMS1, SESN2, EDA2R, CYSTM1, LONRF2, RRM2, OCRL, NUDC, HOXC11, M6PR, EFNB3, ATP5PF, CD2BP2, ZNF264, TFAM, MAP4, FAF1, UBQLN2, XPO7, SDF4, MATCAP2, NLE1, TSEN54, TSC22D3, RCE1, SGK3, MYO9B, FAM117A, BACE2, TTLL12, CTPS1, BLMH, RPS10, ANXA6, HUWE1, CAPRIN1, ZNF383, PPARGC1B, TSPAN6, BCAS4, PARVB, CD3E, MLX, METTL2A, EMC6, GLUL, TIRAP, PYGO2, RNASEH1, NOMO3, GCN1, NUCB1, ZNF792, TMOD2, MKRN2, R3HDM4, TCF19, JAG2, NCAPD2, NFE2L1, MLH3, PKM, CAPN15, SCYL1, NCOA4, PPM1G, EMD, L3MBTL2, CWC22, PRDX1, DGAT1, ZBTB4, NT5DC2, SPHK1, ADA, MOB4, AGO1, KREMEN1, PAN2, LARS1, CHCHD2, MKI67, TARS2, CCNK, PGAM1, MCM5, MICOS10, GTF3C3, RAB3IP, CRTAP, SLC35F5, ADGRE5, BRD4, UTP14C, ARID3A, GANAB, AEBP2, TSPAN3, ABHD2, TUBB2A, SRSF9, EIF4A1, GOLGA3, GPATCH4, ATP2A2, KARS1, H2AZ2, HARS2, ATP1A1, RFWD3, PRPS1L1, FLNA, RPL5, SAV1, DNMT1, ZNF557, PITHD1, DDX28, RPS14, SH2B1, YRDC, HSP90B1, RER1, MCM7, COG1, SLC5A2, NME8, CCDC47, PLOD1, HNRNPH2, CDC34, RPLP2, NME6, PTBP3, AMMECR1L, DNAJA3, MGAT4B, GOLM1, CASP7, ZFYVE21, RFTN1, TOMM40, SLC39A13, TAOK2, YWHAZ, IMPA2, ECE1, MT-CO3, TMEM50A, STK10, PDXK, ENTPD4, LYRM7, MIEF1, SEC11A, AGK, MED12L, SP3, SYNJ2BP, AARS1, CEP89, AUP1, PARP1, ACLY, PSMC5, TRIM28, CASC3, ALKBH5, CADM1, CCNT2, TSPAN33, RPS9, CHD4, ATL2, CD2AP, TBX1, KLC2, TEX261, TENT5A, SLK, GIGYF1, TTYH3, SRF, B4GALT1, FBRS, MAN2A2, ATF7IP, ACTB, BBC3, STIP1, DNAJB2, NEO1, CYFIP1, REXO1, PI4KA, ZNF362, DCBLD1, TOP1, ASCC2, THOP1, LMNB1, NPAS2, AHDC1, EXOSC2, MYO5A, LARP1, AKAP7, METTL2B, H1-0, CHTF18, ZNF704, YBX1, GHITM, SPECC1L, KANSL3, ZZEF1, TMEM120B, LUC7L3, RBM39
